Paper: PMC5802577
Source: Rummagene, which extracts columns of genes from supplementary tables. Genes are given as human symbols even where the study used another organism, and not in the table's order.

Column: 41408_2017_Article_36.nxml--Unnamed_0
Caption: losses in this T-PLL cohort, we performed genome-wide CNV analyses for 14 patients (Table **2**)  Copy number variations and UPDs for 40 selected genesGeneARID4BJAK1MTORPRDM2PTPRCCEBPZFOXP1FBXW7TET2WHSC1TNIP1BCLAF1CUX1KMT2CKMT2EVOPP1PARP10NOTCH1USP20ATMCBLCCDC88BDDB2ETV6HIP1RKMT2DRPLP0BCL11BHERC1HERC2STAT5BSUZ12JAK3KMT2BSAMHD1PRMT2RUNX1EP300BCORZRSR2
Genes (40): ARID4B, ATM, BCL11B, BCLAF1, BCOR, CBL, CCDC88B, CEBPZ, CUX1, DDB2, EP300, ETV6, FBXW7, FOXP1, HERC1, HERC2, HIP1R, JAK1, JAK3, KMT2B, KMT2C, KMT2D, KMT2E, MTOR, NOTCH1, NSD2, PARP10, PRDM2, PRMT2, PTPRC, RPLP0, RUNX1, SAMHD1, STAT5B, SUZ12, TET2, TNIP1, USP20, VOPP1, ZRSR2

Column: 41408_2017_36_MOESM3_ESM.xlsx-WES-Gene_Symbol
Caption: covered 75 times across all samples. Overall 88% of nucleotides were covered at least **2**  Supplementary Table S2
Genes (16): GTF3C1, KNDC1, LOXHD1, MYH1, PARN, PCLO, PCNX1, PKD2L2, PNPLA7, RIF1, RYR3, SH2D3C, SNX21, SPAG17, TTC29, TTN
